Paper: PMC6530641
Gene lists read by software from the paper's tables and supplementary files (Rummagene). Names were converted to human gene symbols, whatever the organism studied; row order is not kept.

Column: KSMCB-42-333_Suppl_Table5.xlsx-haplo_result-Table_S5_Summary_multi-omics_data_integration_to_the_237_common_NC-DEGs
Caption: mapped onto the locations of eQTL SNPs within their regulatory regions (Tables 1 and **Supplementary S5**)
Genes (234): SKIL, ADAMTS1, CRACR2B, PEX39, ZNF444, TRIM44, MIF, PCP2, OXLD1, PCDHGB7, RAB24, MAPK15, COX4I2, NFIL3, LSM7, FAM156A, APOLD1, SAMHD1, IL7R, CRIP1, ELK3, SNX29, RASSF7, SPSB3, AKAP12, DYRK3, SAP25, S100A12, MGAT5, REL, SLC75A1, TMEM134, CEMP1, SYT8, SLC22A31, IL1B, RAD9A, PAXX, SELL, PSMG3, PTGS2, SLC2A3, ZNF692, PDZD8, AMT, PRR15L, LAT, ETV3, ITGB6, HIPK3, SGPP2, PIDD1, PLA2G4B, MAN2A1, SCAND1, TFPI, BRICD5, COA3, HAGHL, PRKAR2A, MICOS13, FAM168A, CLC, CDKL5, GOLIM4, SLFN5, IKZF3, BMP5, MBD3, TNNI2, POLD4, KLF7, EMP1, ITGA8, TIPARP, NDUFA7, HIPK2, DDX21, LRCH3, PRKG1, INHBA, MCRIP2, ANTXR2, SURF2, ETFB, CCNT1, FUOM, SOD2, MRPS24, AURKAIP1, ATF7IP, KIRREL1, HBEGF, PALM3, CKB, PTPRCAP, ZBTB16, SCO2, LCAT, HDHD3, VCAM1, MACF1, UBXN7, EXOC6B, SELE, SLIT3, CDKN1A, HACD2, NAMPT, ZNF524, TMEM219, HMBOX1, ZNF331, MMRN1, FBXL15, TNFRSF10C, CYP1B1, ROR1, POFUT4, GNAQ, HRAS, FCGR3B, FOSL2, FGG, SMIM29, TP53I13, FGL2, ASXL2, LUC7L, BROX, UGCG, ZBED3, NR4A3, CXCR2, ATF3, MXD1, HDAC10, TNFRSF14, LIF, CDK10, SLIT2, CDRT4, DDX3X, JOSD2, PAM16, CPA3, MAN1A1, COMTD1, FEM1B, FASTK, REX1BD, TST, EGFL7, GALNT5, CLMP, NAT14, VNN2, TNFAIP3, FN1, B3GAT3, EDIL3, CSRNP1, ENKD1, CXCL8, NCOA2, RPL21, KIFC2, EIF2AK2, STX8, MOB1A, TCIRG1, ARL5B, PROK2, COL8A1, MAFF, EXOSC4, NHSL2, NDUFB7, TBC1D10C, CIMAP1B, CXCR1, MRPL41, D2HGDH, NFATC2, ISG15, TEPSIN, ITGA9, DDR2, ATL3, BSCL2, NCOA7, IFI27L2, AHNAK, ARPC4-TTLL3, MRPL23, ZNF141, EPOR, MPZL3, MRPL55, DUSP23, ZNF688, LIME1, THBS1, GDPD3, IL6, SPSB2, S100A8, PGGHG, NPFF, VWF, DPM3, GADD45G, GTF2A1, PTPRG, NPEPL1, PPP1R16A, EGFR, ADAM10, C7, CNTN1, PALM2AKAP2, DDI2, F13A1, MICAL2, HAS2, UPK3BL1, EGR3, NFKBIZ, HEXD, ROCK2, NME3, STIMATE-MUSTN1, CDK3, ERN1

Column: KSMCB-42-333_Suppl_Table4.xlsx-miR_DEG_final-Unnamed_3
Caption: 237 DEGs with the 4,786 miRNA targets, 66 NC-DEGs were identified (Tables 1 and **Supplementary S4**)
Genes (66): GOLIM4, NCOA7, HIPK3, UBXN7, DYRK3, LRCH3, FEM1B, ARL5B, SOD2, FGG, CCNT1, FASTK, VCAM1, TNFAIP3, DDI2, TFPI, COL8A1, KLF7, AURKAIP1, MXD1, EGFL7, MGAT5, DDX21, DDX3X, EXOC6B, HMBOX1, SLC2A3, FN1, FOSL2, ETV3, IKZF3, HIPK2, LIF, CYP1B1, NR4A3, PTGS2, THBS1, MAN2A1, PDZD8, ANTXR2, ATF7IP, CDKN1A, FAM168A, ASXL2, GTF2A1, GADD45G, AKAP12, HAS2, POFUT4, ATL3, NDUFA7, MIF, ATF3, IL6, NAMPT, HBEGF, EGFR, SLFN5, ROCK2, ITGA9, SAMHD1, HRAS, PRKAR2A, UGCG, REL, MICAL2
